Paper: PMC6328607 (part 4 of 15)
Gene lists read by software from the paper's tables and supplementary files (Rummagene). Names were converted to human gene symbols, whatever the organism studied; row order is not kept.

Column: 41467_2018_7987_MOESM5_ESM.xlsx-Gene-Sets-Unnamed_101
Caption: (Weighted), and Metric for ranking genes (t Test). Values represent the False Discovery Rate (-log**2**)  Supplementary Data 2
Genes (56): NMU, ITM2A, PLAT, INA, HIF1A, UBE2N, ITIH6, SHH, EGR3, PLD1, PDGFA, SLC40A1, NOTCH2, INHBA, RGS16, BRPF3, ID3, NSL1, LRP11, PLA2G2A, GPNMB, PRKCB, KLF7, RASD1, TSHZ3, SELPLG, LPP, HEG1, CTPS1, ZNF195, ARHGAP18, CDCA7, IL1A, FERMT2, CENPN, IL1B, BRAP, MFGE8, CLCN3, FAM43A, ITGA2, SPRR2F, PROSER2, SLC16A4, LAMA2, ACKR3, FSTL4, FEN1, CCNA1, DNAJB2, MMP11, GBP6, FLNB, HAGHL, ARPC5L, CEBPZ

Column: 41467_2018_7987_MOESM5_ESM.xlsx-Gene-Sets-Unnamed_102
Caption: (Weighted), and Metric for ranking genes (t Test). Values represent the False Discovery Rate (-log**2**)  Supplementary Data 2
Genes (55): KLHL28, ACTRT3, PCLAF, AEBP1, CEBPZ, PRKCG, OGT, PLK2, SH2B3, JDP2, FMNL1, CDCA5, KLHL13, NACC2, TAF13, EFNB1, HLA-DMA, FGF2, HOXB3, GRN, TMEM54, PTPN21, IL1B, CTSB, PDLIM4, SMPD3, BRCA1, CCN1, CCND1, SLPI, FLNB, SNRK, TLR2, INHBB, SINHCAF, PLXNA2, LMNB1, RHOJ, HYCC2, CDCA7L, CASP1, PIDD1, CENPO, HBEGF, TENT2, VCL, COL8A1, PSMB4, ISG15, VSIR, DNM1, EIF4E2, DAPK1, MGP, LAMB2

Column: 41467_2018_7987_MOESM5_ESM.xlsx-Gene-Sets-Unnamed_103
Caption: (Weighted), and Metric for ranking genes (t Test). Values represent the False Discovery Rate (-log**2**)  Supplementary Data 2
Genes (55): FNDC1, MIGA1, SORBS1, CXCL8, CEBPZ, FOXO1, COQ7, FAT1, SMAD3, VEGFA, PTAFR, LY6E, IL10, EHD4, BTC, KDELR3, PRG4, FGFBP1, CKAP2L, GAPDH, LRRC1, MKX, LAMC1, CDCA8, IRAG1, PFKFB3, PTCHD1, ITGAX, CBR1, SLC1A3, PRICKLE1, IL33R, HLA-DOA, POSTN, GSTP1, DPP7, BRCA2, F8A1, TMEM158, SLC22A3, KLHL26, MCM6, SPRR2F, KLHL29, COL11A1, PRXL2A, CD14, RIPK2, ARSB, CTSC, PRKX, MYCN, PDC, RTN3, INSR

Column: 41467_2018_7987_MOESM5_ESM.xlsx-Gene-Sets-Unnamed_104
Caption: (Weighted), and Metric for ranking genes (t Test). Values represent the False Discovery Rate (-log**2**)  Supplementary Data 2
Genes (51): JPH1, BUB1, ERCC6L, GNPDA1, OBSL1, TNFRSF12A, LAMA3, DTD1, FLNA, CEMIP, PTGS2, LYNX1, SOX9, FRY, SPHK1, BRIP1, RNF19A, CORO1C, CD1D, PSEN1, CKS1B, GRM4, ZFP36L2, LGALS1, CTSD, PDP1, UQCC6, INPP1, PHLDB1, EHMT1, ARSJ, HLA-DQA1, LMNB1, SACK1A, NMRK1, CDH2, SERTAD4, GUCY1A1, MYH10, PTCH1, DSCAM, PCK2, HOGA1, ISM1, WWC1, LAMA4, ITGBL1, TSKU, CDC6, SLC7A7, LRRC3

Column: 41467_2018_7987_MOESM5_ESM.xlsx-Gene-Sets-Unnamed_105
Caption: (Weighted), and Metric for ranking genes (t Test). Values represent the False Discovery Rate (-log**2**)  Supplementary Data 2
Genes (52): CEMIP, KCNA1, CBR3, SYNGR3, OR2A5, ALOX5AP, RNF34, CD59, ART4, FYB1, SPAG5, CDH4, NBL1, MASP1, PCDH19, GYPC, PKIA, PDE5A, NDUFS8, IL13RA1, COX17, PRR16, GABRA4, MTMR11, ATCAY, BRPF3, EBF1, GPR143, RAC1, MYH11, KIF11, EIF2AK3, QSOX1, BUB1B, KCTD15, PGBD1, CKS2, ZYX, LAMB1, FLNB, TTK, LGALS3BP, HLA-DQB1, CFAP300, LAMA5, PTHLH, BCAR1, ZSWIM4, MCM6, SP140, LYVE1, CTSF

Column: 41467_2018_7987_MOESM5_ESM.xlsx-Gene-Sets-Unnamed_106
Caption: (Weighted), and Metric for ranking genes (t Test). Values represent the False Discovery Rate (-log**2**)  Supplementary Data 2
Genes (55): CDC25B, PDE6B, CLSPN, MYLK, TAF9, SPX, IL13RA2, OSBPL6, RAC2, SLC7A11, FOLR3, ENTPD6, GALNT3, EBF3, YBX3, KCNJ13, LGALS8, CTHRC1, AEBP1, KIF23, ENO3, IRX2, RHOV, HCLS1, CEMIP, DIP2C, FLRT3, HLA-DRB1, CREB3L1, ULBP1, KCTD6, SYK, NACC2, CDK6, MAGEC1, AMPD3, GSK3B, RAPGEF2, S100A8, PLTP, LHFPL6, LAMB3, MATN2, CTSH, SELENOP, ERCC6L, LUZP4, UBE3D, ASB1, RAB21, RUSC2, SPOCK1, PLK3, PERP, CBX7

Column: 41467_2018_7987_MOESM5_ESM.xlsx-Gene-Sets-Unnamed_107
Caption: (Weighted), and Metric for ranking genes (t Test). Values represent the False Discovery Rate (-log**2**)  Supplementary Data 2
Genes (53): KIF4A, KHDRBS3, KIF2C, TAPBPL, ITGA2, IRF2BPL, PDGFRB, NEO1, TMEM235, FOXE1, EME1, CSE1L, RAC3, CDK19, RIPK4, LAMC2, SSX2IP, CCL7, IL1RN, DDIT4, GTPBP1, RAPGEF5, MAPRE3, ECH1, BTC, GCHFR, NOCT, RSAD2, TBXAS1, ASCC3, CEMIP, S1PR3, SLAMF6, MAP3K7CL, SPARC, CTSW, FOLR1, LGALS9, RAF1, MEGF10, TTK, CPA4, WASHC2A, MCM3, ARHGAP45, LUM, HEXA, PODNL1, CDKN2C, MYH9, PNPLA4, FUOM, DGCR8

Column: 41467_2018_7987_MOESM5_ESM.xlsx-Gene-Sets-Unnamed_108
Caption: (Weighted), and Metric for ranking genes (t Test). Values represent the False Discovery Rate (-log**2**)  Supplementary Data 2
Genes (55): RRAD, SRRM2, NNMT, ARHGAP31, REL, HSD17B11, EID1, IFIH1, FRMD6, MKNK1, FBLN1, MID2, ASF1A, CSNK2A2, CHRNA5, CCL7, HIF1A, SYT7, IL4R, RBX1, PIEZO1, PPP1R13L, LGALS3, TFPI2, TLR2, CX3CR1, GNG2, BUB1, ZKSCAN2, CDKN3, NEK2, SLC35D2, PDZK1, SH3PXD2B, KIFC1, CEMIP, KCNJ9, FAM241B, MSRB1, WT1, DPPA5, ULBP1, PURB, DCAF7, LATS2, GSE1, DCBLD2, GLS, FOS, TNFAIP6, CD80, MIDEAS, MAPT, ITPR3, RASGRP1

Column: 41467_2018_7987_MOESM5_ESM.xlsx-Gene-Sets-Unnamed_109
Caption: (Weighted), and Metric for ranking genes (t Test). Values represent the False Discovery Rate (-log**2**)  Supplementary Data 2
Genes (54): CDT1, FSTL4, TGM2, PROSER2, TRAM1, BASP1, GALNT2, DDX39A, LILRB1, CDH16, LGALS1, BUB1B, LOXL1, RELA, OR8B12, HNMT, CSTF2, S100A3, MOSPD1, HK1, ASF1B, GPR18, TGFB2, TNFAIP3, PKD2, ZNF423, MCM3, RCSD1, GABARAPL1, CNMD, SERPINE1, MST1R, ICAM1, CYTH1, KLF7, ENC1, SLC16A12, MYL9, MORC4, MCRIP2, RHOA, RPL11, NRP2, CCL8, EIF2AK3, PPBP, CEMIP, MINK1, MCF2, BRCA1, IL6, ESYT1, JUNB, TSPAN9

Column: 41467_2018_7987_MOESM5_ESM.xlsx-Gene-Sets-Unnamed_110
Caption: (Weighted), and Metric for ranking genes (t Test). Values represent the False Discovery Rate (-log**2**)  Supplementary Data 2
Genes (54): SMOX, ALDH3B1, TSPAN7, B4GALT5, CA12, LOXL2, GART, CDCA7, CLMB, LDAF1, CENPA, INHBA, LGALS3BP, CITED2, GPSM2, P3H1, SELENOT, TNFAIP2, ASPH, KCNK1, MEP1B, NEK2, PLCXD2, ROCK1, ZCCHC24, NRXN3, DEPDC1, CDK6, IFI16, S100A4, TOR1AIP1, HS2ST1, TNFRSF1B, PTH, RGS5, ELAVL2, C1orf54, CAVIN4, CCN2, CA8, HBEGF, GAL3ST1, MYBBP1A, CXCR3, RELB, GPR183, RNF43, HAGH, RGS4, PKP2, SGMS1, LMO7, HLA-DMA, PIMREG

Column: 41467_2018_7987_MOESM5_ESM.xlsx-Gene-Sets-Unnamed_111
Caption: (Weighted), and Metric for ranking genes (t Test). Values represent the False Discovery Rate (-log**2**)  Supplementary Data 2
Genes (52): EMB, SLC2A1, CXCR4, LMCD1, JPH2, PVRIG, S100P, RRM2, GRIA2, TNFAIP8, CLN3, TNFSF13B, FNDC1, LIG1, MEST, LHFPL6, TYROBP, MYC, HSPA2, PRG4, GNG10, BMF, BRCA1, CENPE, CTPS1, CKM, MUSTN1, CDC50B, SLF2, IFI30, LRP1, HLA-DOA, CDKN1C, ROCK2, GALNT14, OR2Y1, CHRM4, PNMA2, MPDZ, RHOH, KCNN4, GALNT12, ITGAM, DEPDC1B, ASPHD1, NUAK1, CALM1, GINS1, CDCA2, FAM86B1, RHOB, CD109

Column: 41467_2018_7987_MOESM5_ESM.xlsx-Gene-Sets-Unnamed_112
Caption: (Weighted), and Metric for ranking genes (t Test). Values represent the False Discovery Rate (-log**2**)  Supplementary Data 2
Genes (49): JAG1, CENPF, SERPINB2, CFP, SRF, S1PR3, RHOF, SCRIB, NLRP1, LMO7, DHFR, H2BC12, ZFYVE1, HLA-DPB1, LOXL2, GAS1, CDCA7, CEACAM6, CXCL1, CKAP4, TOX, ICMT, PPME1, SAMD9L, CALU, ASPHD2, MYL9, GINS2, POT1, MPZL3, CHID1, CD109, MTCP1, CYB5A, UQCC6, GALNT3, VSIG4, KLHL30, RUVBL1, ADCY4, LMNB2, LRRN4CL, EN1, IZUMO4, IFIT1, TNFRSF10B, PBX1, RAB11FIP4, LRRC58

Column: 41467_2018_7987_MOESM5_ESM.xlsx-Gene-Sets-Unnamed_113
Caption: (Weighted), and Metric for ranking genes (t Test). Values represent the False Discovery Rate (-log**2**)  Supplementary Data 2
Genes (51): CD14, CDCA2, PCK2, ADORA2B, FBRS, TNFSF10, GRK5, RASGRP3, SDC4, SERPING1, GLI2, CAMK2N1, DAB2, NUCLEOLIN, SENP2, SLA2, CENPH, HLA-DQA2, OR2A5, RHOU, STK38L, CFAP46, IKZF1, ARHGAP33, SAA2, LRP4, RAI2, LTBP4, ASPM, JUN, TPR, DIAPH3, IRF7, GAS2L3, SCGB2A1, MTMR11, NFATC1, CEBPD, ENAH, WIPF1, LRRC59, PSMB1, C1GALT1C1, CYP1A1, CXCL6, CITED4, POU6F1, AJUBA, NRP2, IER5, MTUS2

Column: 41467_2018_7987_MOESM5_ESM.xlsx-Gene-Sets-Unnamed_114
Caption: (Weighted), and Metric for ranking genes (t Test). Values represent the False Discovery Rate (-log**2**)  Supplementary Data 2
Genes (52): HLA-DQB1, GPC4, PDE8A, RARA, LOX, ATAD2, SELE, ADAP2, MUC3B, KIFC1, SFRP1, CD99, NDE1, SYDE2, CPAP, GBE1, IFI44, INAVA, H2BC12, CYP4F2, AIMP2, DKK1, GLRX2, SAA4, PCMTD1, UBE3D, FEM1A, ZNF667, C1QL4, ACKR3, HLA-DRA, TRERF1, IL10RA, TPSAB1, MAP2K1, CITED4, RND1, TAS2R60, ARFGEF3, CD70, INSC, LUM, PPL, GTF2I, NGF, CTXN1, MYC, RTN2, ANOS1, LOXL2, EPRS1, CAP2

Column: 41467_2018_7987_MOESM5_ESM.xlsx-Gene-Sets-Unnamed_115
Caption: (Weighted), and Metric for ranking genes (t Test). Values represent the False Discovery Rate (-log**2**)  Supplementary Data 2
Genes (47): SMCO4, ERGIC3, FGFR4, C2CD5, KDELR3, CENPK, CEPT1, MAP4K4, TRIP6, LOXL1, GZMK, PRRX1, CYCS, NPPB, ATAD3A, KCNK3, SFRP2, PDE3A, CYP51A1, RRAD, CD99, GBP5, PDK2, IL18, MYH11, PYGM, CAPN6, NFKB2, MASP1, SELP, AGO1, NPR3, SCGB1A1, GLS, RASGRP3, CRMP1, TNFSF8, SLC4A2, DYRK3, TAGLN, PPP1R12B, C1orf116, INO80C, TPI1, RASL10A, TEKT3, ID3

Column: 41467_2018_7987_MOESM5_ESM.xlsx-Gene-Sets-Unnamed_116
Caption: (Weighted), and Metric for ranking genes (t Test). Values represent the False Discovery Rate (-log**2**)  Supplementary Data 2
Genes (53): CDA, SFRP4, CFB, DDIAS, LIFR, SLC52A2, MAN1A2, MET, TGFB1I1, KNL1, ATAD3B, SFPQ, INHBA, TCF4, NSG1, ZFTRAF1, H1-10, TSPYL5, TXNIP, PDGFRB, MCAM, REG3A, SCIN, ZER1, MEIS1, NGFR, WASL, ABCA5, MTREX, IER3, TRAF1, CENPL, MYL10, IFIT3, SEMA4D, IL23A, KIFC1, ZMYND8, BMPER, DLGAP5, FOXF1, CLEC2B, DTX4, HTR2A, DAPK1, RBMS1, AUNIP, F2R, ADGRL2, FKBP1A, GDF15, CYP7B1, FZD4

Column: 41467_2018_7987_MOESM5_ESM.xlsx-Gene-Sets-Unnamed_117
Caption: (Weighted), and Metric for ranking genes (t Test). Values represent the False Discovery Rate (-log**2**)  Supplementary Data 2
Genes (52): SFRP5, CDH13, RHOB, HLA-DOA, IL2RG, LRRC15, CENPM, SERPINE1, WASHC2C, TIMELESS, SLFN14, ARSJ, CPQ, MICAL1, KDF1, GSTP1, DNA2, TOP6BL, FADS2, CFLAR, MAN1C1, CBLB, GSTO1, UGGT2, NPPB, BDH2, MXRA8, MYT1, WDR82, MTCL1, LLPH, CRISPLD2, ATG7, SGK1, HEMGN, NSG1, AVL9, CCN1, SDC2, IFI16, FKBP1C, LPXN, MMP10, MFAP4, PODNL1, CYTIP, HES6, GDPD1, PARM1, TIFA, TRAF4, CLEC2B

Column: 41467_2018_7987_MOESM5_ESM.xlsx-Gene-Sets-Unnamed_118
Caption: (Weighted), and Metric for ranking genes (t Test). Values represent the False Discovery Rate (-log**2**)  Supplementary Data 2
Genes (49): DSN1, LRRC15, WDHD1, IFI30, LRRC17, ABCC3, CENPN, LOX, SLC25A27, CDHR1, IL7R, GRM7, NIT1, CHEK1, C2CD2L, MET, H2AC6, CBX5, PSEN2, COL7A1, RGCC, CLEC2B, TRMT10A, CES1, CD80, C1orf21, SIAH1, RNASE4, PLEKHH2, DAXX, MEF2C, SOCS1, MMP13, FNDC1, SELENBP1, GLCCI1, OAF, MFAP5, TMEM123, USP32, GTSE1, PTEN, PRPS2, BNC2, UBD, NAALAD2, FAM8A1, CYTIP, ATP13A3

Column: 41467_2018_7987_MOESM5_ESM.xlsx-Gene-Sets-Unnamed_119
Caption: (Weighted), and Metric for ranking genes (t Test). Values represent the False Discovery Rate (-log**2**)  Supplementary Data 2
Genes (51): IGFBP5, FBN1, EFEMP2, TMEM63A, E2F7, TMEM38B, PHTF1, ASPM, PRB1, TIMELESS, VCAM1, OLFM1, MAP3K8, SOD2, PDXK, KYAT1, LSP1, CEACAM1, C1orf210, CEP152, CHI3L1, TCF7L2, USP53, SKP1, ABCC4, SERPINA3, MMP3, H2AZ2, ITGA4, STAT1, DDX21, RPL11, SLC26A2, SERPINE1, SKA3, EXD2, PLN, MGP, MEF2C, H2AC13, DCK, GLRX, SAMHD1, FGFR1, MRC1, PTGIS, NCR2, CLEC2B, LRRN3, ATP1B1, EIF4E3

Column: 41467_2018_7987_MOESM5_ESM.xlsx-Gene-Sets-Unnamed_120
Caption: (Weighted), and Metric for ranking genes (t Test). Values represent the False Discovery Rate (-log**2**)  Supplementary Data 2
Genes (49): WDHD1, LUM, MMP1, PLSCR4, SERTAD2, EPHA1, RNF34, KIZ, CCDC124, STX7, VCAM1, DNALI1, NOP56, EHF, FGFR2, H2AX, BORA, SERPINB2, IGDCC4, DCTPP1, PCDH20, NDOR1, CHI3L2, ITPRIP, PDZK1IP1, NBL1, DENND3, PLCXD2, CCN4, CXCL6, ABCC5, CMTM4, SMAD2, NIPAL1, ECT2, SRF, TMEM47, RAP1GAP, PTK2B, CELF4, LRRTM2, CEP164, DDIAS, INTS2, CLEC2B, PPIF, SNAI2, ITGAM, ATP2A1

Column: 41467_2018_7987_MOESM5_ESM.xlsx-Gene-Sets-Unnamed_121
Caption: (Weighted), and Metric for ranking genes (t Test). Values represent the False Discovery Rate (-log**2**)  Supplementary Data 2
Genes (48): APLN, CRISP2, EMC9, DHRS7, WNT2, MAD2L1, CHST11, OSR1, NDST4, FHIP2A, CLN3, RAB11FIP2, GPRC5A, GOLGA8A, ELOVL6, FGFR1, ASPM, NEDD9, SOCS2, SRI, SERPINB3, PCOLCE, MAP3K13, PTX3, HAT1, CCND1, CLEC2B, SGK1, NOL6, CENPV, HOXB4, SMAD3, FIBP, ATP6V0A4, PLXDC2, H2BC5, EPHB4, SELENOP, DDX18, MAFB, ITGAX, ISM1, ABCD2, CEP55, CCDC150, MMP11, TMEM70, KLF5

Column: 41467_2018_7987_MOESM5_ESM.xlsx-Gene-Sets-Unnamed_122
Caption: (Weighted), and Metric for ranking genes (t Test). Values represent the False Discovery Rate (-log**2**)  Supplementary Data 2
Genes (52): SVBP, CISH, DDX21, TMEM106B, STEAP1, SYNE3, PLK4, TPM2, SERPINB4, SKIL, MMP19, PID1, KLF5, LRRC15, FNTA, MAF, ATP6V0B, VEGFD, NOLC1, YWHAB, TRIM13, CLOCK, PODN, TOR1AIP1, CCDC18, DDIAS, MCM5, SUPT6H, SPHK1, MAP3K7CL, PDZD2, ATP5MC1, MARCKS, DKC1, ABI2, OR5M8, ENPP1, RECQL, HINT1, LARS1, ZIC2, ITGB2, IGLL1, SMAD4, MMP1, CEP78, CXCL11, NFIL3, OSR1, NEFL, GOLGA8B, MPZL3

Column: 41467_2018_7987_MOESM5_ESM.xlsx-Gene-Sets-Unnamed_123
Caption: (Weighted), and Metric for ranking genes (t Test). Values represent the False Discovery Rate (-log**2**)  Supplementary Data 2
Genes (50): MMP16, ARL5C, LRRFIP1, CEP85, NFYA, CLSPN, TAB1, SAC3D1, MMP2, DAB2, NES, SOX17, CKAP2, ZNF385B, REV3L, CD24, IKBKE, FAM78B, ELOVL6, LDHA, DNAJC3, HJURP, SAMD10, HEYL, CETN3, PTX3, PODNL1, TRAF5, WNT11, MEOX2, LDLR, NFKB2, CLOCK, DEK, CFH, NPM1, EXO1, ABLIM1, ATP6V0D2, LRRC40, PAK1, FKBP10, NMNAT2, GPD1L, MAL, SLC16A3, KIF21B, MCM7, SPRED1, CEP128

Column: 41467_2018_7987_MOESM5_ESM.xlsx-Gene-Sets-Unnamed_124
Caption: (Weighted), and Metric for ranking genes (t Test). Values represent the False Discovery Rate (-log**2**)  Supplementary Data 2
Genes (48): SPRED2, TBL1X, HOPX, PIERCE2, C2orf15, ACADM, FKBP7, PLK4, MTMR10, PPP1R3C, SH3KBP1, EZH2, HMGB2, CLOCK, TRIB1, TAS2R60, GSDME, KNSTRN, PANX1, AUNIP, LGALS8, ACYP2, MMP17, RGL1, SLC17A3, FLNC, EFCAB9, CWC25, NPY2R, CYBRD1, MEOX2, NRP1, CFH, NUDT5, IL15RA, ATP6V0E1, MMP3, ARHGAP18, LST1, IGF1, TBK1, CLDN1, DOCK5, GRB14, CFLAR, LAIR1, MFAP2, SMIM3

Column: 41467_2018_7987_MOESM5_ESM.xlsx-Gene-Sets-Unnamed_125
Caption: (Weighted), and Metric for ranking genes (t Test). Values represent the False Discovery Rate (-log**2**)  Supplementary Data 2
Genes (48): SIX2, FKBP9, C2orf68, DOCK8, MAPK12, NR4A2, PYGM, ESPL1, MMP2, B2M, ZNF420, MOCS1, ACTR3, ATPAF2, CLSPN, SPRY1, LMBRD1, PARP12, RGS5, CCDC80, DHFR, CLIC2, CLOCK, MGLL, LYZ, KIAA1549, NINJ1, FOXO6, CGREF1, FABP5, MAP3K14, JPT1, IFI16, GRB7, PSAT1, ACE2, FZD8, LHFPL2, H2BC11, LAP3, CHEK1, FMOD, TBL1XR1, TFPI2, SMAD7, IL2RB, TAF13, TUBB6

Column: 41467_2018_7987_MOESM5_ESM.xlsx-Gene-Sets-Unnamed_126
Caption: (Weighted), and Metric for ranking genes (t Test). Values represent the False Discovery Rate (-log**2**)  Supplementary Data 2
Genes (50): FOSL1, FAM111B, NPPB, TBL1Y, TUFT1, LAPTM5, IL2RG, LIF, MMP11, NT5M, DHRS7B, RHOBTB1, DOK2, KNSTRN, MAGEB4, MTSS1, TLR1, ADAMDEC1, CCDC88A, SLC30A4, CHML, ZFHX3, ST8SIA4, HAVCR2, RARRES1, MBNL3, DSTN, CLIP1, COL5A2, NTF4, SLC46A3, GSTM3, PCBP3, GPN2, MICA, COX7A1, GPX1, BMPER, H2BC14, DMRT2, HTATIP2, CLOCK, PTGIS, MCM2, FN1, CHIC1, SKP2, SMOX, IGFBP7, MRC2

Column: 41467_2018_7987_MOESM5_ESM.xlsx-Gene-Sets-Unnamed_127
Caption: (Weighted), and Metric for ranking genes (t Test). Values represent the False Discovery Rate (-log**2**)  Supplementary Data 2
Genes (50): CHORDC1, MXRA5, PCDH19, DIAPH1, CHIT1, ARL6IP1, RHOBTB3, RESF1, SHANK2, CCDC97, MTFR2, CLOCK, FOXM1, CNN3, SEPTIN6, STARD13, RTN3, MAPK8IP3, COQ8B, SLC7A7, H2BC15, GPN3, SLC6A15, DCAF16, OPLAH, MKI67, FOXF1, MFAP5, CALCRL, CH25H, C1QTNF4, UBAP1, TLR4, LCP1, SNAI2, IL7R, BDH2, NPTXR, MCM3, RASSF2, GLT8D1, MN1, LRP2, SMTN, ESPL1, IFRD2, TCF7, EEF1A2, MTSS2, DPM2

Column: 41467_2018_7987_MOESM5_ESM.xlsx-Gene-Sets-Unnamed_128
Caption: (Weighted), and Metric for ranking genes (t Test). Values represent the False Discovery Rate (-log**2**)  Supplementary Data 2
Genes (52): DIAPH3, MATN3, H3-3B, TCF7L1, SNX29, RAVER2, IQGAP1, MFGE8, SCARB2, DSCAM, RASAL2, SOX9, SMURF1, COL15A1, MYO1D, ILF2, CNNM4, LCP2, TRMT10A, FSCN1, SEMA4G, PAMR1, TLR6, PCOLCE2, UBC, MXRA8, ADCY7, MCM4, NCS1, H2AC18, SDK1, STK38L, LRPAP1, AP1AR, C5, MLANA, SKP2, HILPDA, CITED2, RIMS2, NUAK2, CHST3, CALD1, SPDL1, MYH9, FANCI, NUFIP1, LRIG1, CHST1, AURKA, DPP4, PIMREG

Column: 41467_2018_7987_MOESM5_ESM.xlsx-Gene-Sets-Unnamed_129
Caption: (Weighted), and Metric for ranking genes (t Test). Values represent the False Discovery Rate (-log**2**)  Supplementary Data 2
Genes (52): RDH10, MRC1, COG7, ADD1, LTF, DUSP11, ST6GAL1, TMEM267, FSTL1, IRF1, SLC2A3, SKA1, AURKB, FSCN1, DLGAP5, KIAA0319L, CIT, MARCHF2, LRP4, ARL6IP1, MYL9, FIBIN, ARHGAP45, ATP6V1G2, IGSF6, CNN2, H6PD, EYA1, RUMY1, NUCB2, TMTC1, MCM5, MYLK, PAX3, PDGFRB, MYO1D, VCL, RNASE6, OSBP2, TCF7L2, IMMP1L, TAGLN, CCL20, MIS18BP1, MERTK, LGALS9, FZD1, TPM4, PTGFR, MMP1, ARHGEF37, SNAI1

Column: 41467_2018_7987_MOESM5_ESM.xlsx-Gene-Sets-Unnamed_130
Caption: (Weighted), and Metric for ranking genes (t Test). Values represent the False Discovery Rate (-log**2**)  Supplementary Data 2
Genes (50): TACC1, ARK2N, DNA2, DUSP4, FXR2, NIPAL1, SULF2, NAV1, IRX3, AXL, MTMR11, COL18A1, ZFAND5, MYSM1, ADTRP, MCM6, MMP3, MAFF, COL1A1, CDKN3, LHFPL2, COL10A1, PENK, TP53, RUMY2, SPHK1, TRA2A, ITGB2, RPF1, OGFRL1, ZNF423, COBL, PA2G4, IGSF8, CCNA2, GAA, NBL1, ETHE1, CYP1B1, PAX4, NID2, TMEM97, CKAP2L, ADRB2, TBC1D8, RECK, HSF4, IRAK1, PYROXD2, METAP1D

Column: 41467_2018_7987_MOESM5_ESM.xlsx-Gene-Sets-Unnamed_131
Caption: (Weighted), and Metric for ranking genes (t Test). Values represent the False Discovery Rate (-log**2**)  Supplementary Data 2
Genes (46): PAICS, IGF2, NDE1, MB, AEBP2, CKS2, AJUBA, PROSER3, CCNB1, MCM7, NBL1, IL6R, SETDB1, ROR1, LPCAT1, SLPI, DUSP5, ZWILCH, LILRB4, RUMY4, MT1F, SFRP4, G6PD, HDAC4, APLN, PAX8, P4HA1, PERP, MAPK14, C6orf141, SYN1, COL22A1, MFAP4, FANCI, GAP43, ITPR3, VANGL1, RBMX, DNAJC2, SPP1, TMEM230, ID3, TGFBI, COL1A1, GABARAP, TRAF1

Column: 41467_2018_7987_MOESM5_ESM.xlsx-Gene-Sets-Unnamed_132
Caption: (Weighted), and Metric for ranking genes (t Test). Values represent the False Discovery Rate (-log**2**)  Supplementary Data 2
Genes (51): IRF9, NKD2, SGCD, MET, MMP11, VANGL2, CCNB2, PHEX, COL5A3, NPPB, SDC2, CLIC5, ZNF467, AZI2, DNAJC21, SYN2, ACVR2B, DUSP6, MT1G, OSBPL6, P4HA3, PCDH11Y, MFHAS1, GABBR1, MIS18BP1, THBS1, HSPB1, SPSB1, CES2, PTPRE, ATP5MC1, PTGDS, CGAS, PCLAF, INAVA, MAPT, COL27A1, GALK2, HECW2, NANOS1, NDN, LIPA, TRAF3, PC, ZFP36, AFP, MTCL1, IFNA8, FANCA, PNCK, POLQ

Column: 41467_2018_7987_MOESM5_ESM.xlsx-Gene-Sets-Unnamed_133
Caption: (Weighted), and Metric for ranking genes (t Test). Values represent the False Discovery Rate (-log**2**)  Supplementary Data 2
Genes (49): AGL, KCNJ2, LMO2, IKBKG, BHLHE40, WIF1, SELENOP, CCND1, NES, KIF20A, FANCD2, NOTCH3, PIK3R5, MS4A6A, MOCS1, PADI3, PCDHB1, MS4A4A, APCDD1, COL6A3, KLC1, ORC6, DUSP6, STOML1, GANAB, PRDX5, HELZ, BACE2, FAXC, NANOS2, CDKN3, MB21D2, TCN1, MAST4, COL4A1, MT1H, DNAJC9, SGCG, PCOLCE2, CLN6, GAMT, TIAM2, ASGR1, TRAP1, SSBP3, NNMT, GFRA2, ARHGAP19, CCRL2

Column: 41467_2018_7987_MOESM5_ESM.xlsx-Gene-Sets-Unnamed_134
Caption: (Weighted), and Metric for ranking genes (t Test). Values represent the False Discovery Rate (-log**2**)  Supplementary Data 2
Genes (51): TNFRSF12A, LRAT, NFAT5, PITX2, COL6A3, BAG5, IRAG2, NOTCH3, AHI1, PDCD2, FANCI, WNT1, HACD4, GAPVD1, ZMAT3, MTHFR, COL4A2, MTMR10, DNMT1, MS4A7, AGRN, KLF5, ZWILCH, PDE4DIP, SZRD1, TNS1, MX1, PCBP3, CCNE2, COLEC12, E2F4, SUGCT, SLA, SYCP1, NPTX2, PIMREG, RSAD2, TWNK, GAS1, ACTL6B, HES1, IL16, MT2A, SLC1A4, TGM4, C10orf62, UPP1, CLN8, PON2, KIFC2, KIF22

Column: 41467_2018_7987_MOESM5_ESM.xlsx-Gene-Sets-Unnamed_135
Caption: (Weighted), and Metric for ranking genes (t Test). Values represent the False Discovery Rate (-log**2**)  Supplementary Data 2
Genes (49): MXD1, CLCN6, TIMP1, LRP8, SLC40A1, LRRC47, SCN2A, LAMB1, TMT1A, MYBL2, COL5A3, PILRA, GIT1, HEY1, NDN, BAIAP2L1, GAS2, INCENP, FANCM, TNFSF10, CCNF, KIF23, SCRT1, C1orf159, EAPP, TBC1D2B, DPYSL3, AP2M1, FJX1, NTM, ETNPPL, COA1, PTPRZ1, CLSPN, ZNF420, PTPRE, PCDH1, WT1, NR4A1, EXPH5, LST1, SLC35D2, PLA1A, PES1, WNT10A, COL7A1, IL24, MSI2, POLQ

Column: 41467_2018_7987_MOESM5_ESM.xlsx-Gene-Sets-Unnamed_136
Caption: (Weighted), and Metric for ranking genes (t Test). Values represent the False Discovery Rate (-log**2**)  Supplementary Data 2
Genes (49): CCR6, CMTM7, COL6A1, SLC6A6, MTBP, MYC, GLI1, MFAP5, HAVCR2, PLAAT3, BAK1, LYN, NRP2, SLC17A4, EIF1, SCLY, KIF2C, IL24, HGD, TSEN15, NIPBL, TNFSF18, FBXO5, SLAIN1, PIP4K2B, FANCD2, SLC16A12, CACNB4, LAPTM5, ARHGAP19, DTL, FURIN, LY86, GAS6, NRG1, WNT10B, AHNAK, WNT2B, OR9K2, GNL2, MYF5, TMEM45A, YES1, TBL1Y, NXN, MYL4, COLEC12, PFKM, MMP19

Column: 41467_2018_7987_MOESM5_ESM.xlsx-Gene-Sets-Unnamed_137
Caption: (Weighted), and Metric for ranking genes (t Test). Values represent the False Discovery Rate (-log**2**)  Supplementary Data 2
Genes (47): GPI, PLAC8, GBA1, PCLAF, NCF4, MORN4, TOR1AIP1, COLEC12, TBPL1, N4BP2L1, IL7R, LCP1, NRP2, NIPBL, FEN1, DTYMK, PHB1, HINT3, KIF4A, ERGIC2, DCN, CGAS, OBSL1, PDCD6IP, LYN, AGO4, SOX4, PGAP4, TMEM119, TNFSF10, ENTREP3, SLC35G3, WNT11, PIMREG, DENND4A, TNFSF4, CNN3, SHANK2, HIRIP3, NOCT, KIF12, PKNOX2, ACER3, ZYX, COL6A2, SLC18A2, BANP

Column: 41467_2018_7987_MOESM5_ESM.xlsx-Gene-Sets-Unnamed_138
Caption: (Weighted), and Metric for ranking genes (t Test). Values represent the False Discovery Rate (-log**2**)  Supplementary Data 2
Genes (47): INCENP, NOX4, BARD1, CYP2B6, FGF5, BDH1, CD1D, TNFSF4, EPDR1, PDGFA, NFIL3, TFEB, TPPP, WNT16, GALNT12, COL6A3, TENM4, CITED2, NEFM, ARL4C, LYZ, GGA2, PLCG2, LDHB, CNTFR, H2AC18, PHF1, GEN1, OLFML3, ETV1, PRICKLE1, STK38L, STPG1, COPZ2, KLC1, TPM1, PPA1, IL7R, EIF2S2, DUSP1, NFKBIZ, COL12A1, PLEKHF2, SLC1A5, GPT2, AIF1L, NCF2

Column: 41467_2018_7987_MOESM5_ESM.xlsx-Gene-Sets-Unnamed_139
Caption: (Weighted), and Metric for ranking genes (t Test). Values represent the False Discovery Rate (-log**2**)  Supplementary Data 2
Genes (47): EYA1, LGALS1, TRAF3IP3, KPNA2, CD302, COP1, CAB39L, PCDHGA10, DAPL1, SLC7A7, PPP1R3C, LAMA2, STAT2, OGN, DUSP6, PDLIM7, PLAU, BARX1, FIGNL1, MAF, THPO, PALLD, ADCY4, NNAT, MAP1LC3B, SULF1, ENPEP, CSTB, HK2, COL4A1, C1orf52, NKG7, GRINA, GHR, MICU1, CPA4, NOX4, IL9R, COTL1, PRRC2C, NOX5, TSPAN2, H1-1, WNT2, FANCD2, PLCL2, MYB

Column: 41467_2018_7987_MOESM5_ESM.xlsx-Gene-Sets-Unnamed_140
Caption: (Weighted), and Metric for ranking genes (t Test). Values represent the False Discovery Rate (-log**2**)  Supplementary Data 2
Genes (45): GTPBP2, NNMT, AVPI1, CST2, KRT10, TPX2, CACNA2D3, DUSP9, OBP2A, SNAPC5, SORCS2, PMEPA1, NR2C2, PLIN4, CDC14B, NGEF, RAB6A, HMX3, MBNL2, HOXB2, WNT2B, INPP5F, CORIN, SIGLEC15, ADORA2B, ENPP4, LRP1, SERBP1, OLFML2B, PLEC, TUBA4A, COTL1, SULF2, HLA-DMA, LGALS3BP, GLOD4, PCDH18, PCLAF, COL4A2, MAP3K5, UBD, BCAP29, CHAF1A, NR4A2, PPP3CC

Column: 41467_2018_7987_MOESM5_ESM.xlsx-Gene-Sets-Unnamed_141
Caption: (Weighted), and Metric for ranking genes (t Test). Values represent the False Discovery Rate (-log**2**)  Supplementary Data 2
Genes (48): PLOD1, IBA57, SYNPO2, MLF1, TNFAIP8, GEN1, WNT3, TUFT1, NUAK1, PDE8A, GNAI2, RUMY4, COBL, CCPG1, PKP1, E2F1, CPA2, PPP4R4, LGALS9, MMP15, EOMES, ADIRF, POSTN, PCOLCE, MERTK, MCL1, CST3, P4HA2, CAPN7, H1-0, NR4A3, UTRN, COL4A3, CP, PTPRS, S100A7A, HLA-E, SNTB2, CAMK2B, IQGAP2, KRT80, PLEKHF2, GRAMD1A, PNN, NRG1, MASTL, PMM2, PTPN20

Column: 41467_2018_7987_MOESM5_ESM.xlsx-Gene-Sets-Unnamed_142
Caption: (Weighted), and Metric for ranking genes (t Test). Values represent the False Discovery Rate (-log**2**)  Supplementary Data 2
Genes (50): NAF1, GNPDA1, NLRP2, ITGA2B, PDGFC, L1CAM, MDH1, PACC1, MFNG, ATP5PF, OLR1, VGLL3, NTRK2, RASSF4, CPA6, PLPP3, PRDM1, SLC46A1, BCCIP, MYLK, OSBPL11, CDC20, HTRA1, MMP7, TNFRSF12A, SYT15, ERCC4, E2F8, LGMN, CST3, MRAS, COL8A1, MYB, CAMK2N1, H2BC3, PKP2, METRNL, ULK1, ZNF799, NUDT15, PNPT1, PCSK5, CPE, GAP43, GEN1, SPINK5, AGO1, WNT3A, NIPA1, NT5E

Column: 41467_2018_7987_MOESM5_ESM.xlsx-Gene-Sets-Unnamed_143
Caption: (Weighted), and Metric for ranking genes (t Test). Values represent the False Discovery Rate (-log**2**)  Supplementary Data 2
Genes (49): PAWR, CAPN2, HECTD3, BCL2L1, LAMC2, CHAF1A, GNS, EBNA1BP2, PNKD, CDC25A, FLAD1, PDGFRL, NUCB2, CDCA3, SYT3, ST6GALNAC2, FGFR1, CPEB2, WNT4, MFSD1, KCNF1, PPARGC1A, IBTK, TCP11L2, CPEB1, TPM1, PRDM11, CST4, ETS1, SH3BGRL3, VDR, MCM6, CRIPTO3, PLEK2, LHFPL2, MYB, COQ7, ITGAX, AR, MEAK7, NPPB, GINS1, WFDC12, HTR2A, MAP3K3, ORM1, SERPINB2, NT5E, PDGFRA

Column: 41467_2018_7987_MOESM5_ESM.xlsx-Gene-Sets-Unnamed_144
Caption: (Weighted), and Metric for ranking genes (t Test). Values represent the False Discovery Rate (-log**2**)  Supplementary Data 2
Genes (50): SCO2, CARD10, PDLIM3, ARSJ, ZNF296, SULF1, MMP9, LITAF, GPC4, P4HA3, GFRA2, WNT5B, CDC25C, PCDH7, PLOD2, COTL1, WNT5A, CST4, BCL2L12, CRABP2, IDO1, WFDC5, NOL8, SPRY2, MKRN1, CPEB3, NASP, PRKAR2B, DCBLD1, MASTL, PDP1, CAT, PRLR, ADISSP, ITGB7, PDPN, LARP6, HIRA, NEO1, GINS2, BRIP1, ETS2, TGFB2, TMEM158, ECT2, PASK, BIK, P2RX7, AP1S3, MFAP2

Column: 41467_2018_7987_MOESM5_ESM.xlsx-Gene-Sets-Unnamed_145
Caption: (Weighted), and Metric for ranking genes (t Test). Values represent the False Discovery Rate (-log**2**)  Supplementary Data 2
Genes (48): PTGFRN, GRM7, EZH2, CST5, NSF, MNDA, BCLAF1, PTH, PALM2AKAP2, WNT5B, GRB10, PDZK1IP1, TWIST1, FIRRM, ACTL6B, YPEL2, CAV1, PRICKLE1, PCNA, HMGA1, CYTH2, LMO4, CREM, CRLF1, CDK11B, PLAT, PAQR5, GPX2, PHLDB2, LMNB2, NEFL, ITPKB, TCF7L2, TMEM160, SLC29A1, CEND1, H2BC3, EED, HSPB7, TUFT1, WNT7B, ISM1, THBS2, DACT1, CPNE2, ASTL, IER2, GINS4

Column: 41467_2018_7987_MOESM5_ESM.xlsx-Gene-Sets-Unnamed_146
Caption: (Weighted), and Metric for ranking genes (t Test). Values represent the False Discovery Rate (-log**2**)  Supplementary Data 2
Genes (44): MGLL, BDNF, NUCKS1, CDCA3, MMP19, H2BC12L, PIK3CG, PITX2, MET, GPATCH4, PMF1, PHTF1, PLAU, UTP14A, CRISPLD2, IL34, CTBS, ESYT2, CAV2, CCN4, PTPRD, NETO2, MPP1, PF4, CDC42EP3, PTPRE, RAI2, IER5L, RABEPK, SMCO4, GRINA, WNT6, MIS18A, LOX, EFNB2, CRYL1, THBS3, ZMAT1, PKP1, PDZD8, HNRNPL, PROCR, JAK1, CREB1

Column: 41467_2018_7987_MOESM5_ESM.xlsx-Gene-Sets-Unnamed_147
Caption: (Weighted), and Metric for ranking genes (t Test). Values represent the False Discovery Rate (-log**2**)  Supplementary Data 2
Genes (45): CCT3, CSGALNACT1, BRIP1, INKA2, PRSS22, PKNOX2, PYGM, IFI16, HNRNPM, CAND2, PARP14, JOSD1, IGFBP4, LTBP3, CDC6, CTBS, BEX1, SMC2, PFKFB4, NUP37, TRIM36, PLEKHA4, CBL, EI24, ZNF750, VEGFA, EPHA1, FAS, NRP2, CREB3L2, LSP1, TMX4, PLAU, CRYAB, TM6SF1, GRN, PDZD9, OLFML2B, WNT7A, MEX3A, HAS2, GPRC5A, NIN, PLOD2, MSN

Column: 41467_2018_7987_MOESM5_ESM.xlsx-Gene-Sets-Unnamed_148
Caption: (Weighted), and Metric for ranking genes (t Test). Values represent the False Discovery Rate (-log**2**)  Supplementary Data 2
Genes (45): PLXDC1, SEMA5A, HIRIP3, TMEM18, CSRP2, BIRC5, RCL1, EIF2B2, PHLDA1, UBD, SLC16A12, PLS3, FIRRM, CKAP4, PIBF1, WNT7B, RAI2, CDC7, NEO1, PMCH, LTBP2, SMIM43, ISG15, PTGFRN, ZSWIM6, CRIM1, EPHA1, CSAD, CBX5, KIF20B, FASLG, IFI27, HSPA9, PAK2, GSN, HPF1, MYO1F, YIPF5, RPS26, PLPP4, CTBS, KCNN4, SASH1, HBEGF, NR2F1

Column: 41467_2018_7987_MOESM5_ESM.xlsx-Gene-Sets-Unnamed_149
Caption: (Weighted), and Metric for ranking genes (t Test). Values represent the False Discovery Rate (-log**2**)  Supplementary Data 2
Genes (43): PAN2, TNS3, WNT8A, NUP155, ADTRP, PMF1, PI4K2A, PTK2B, RHBDF1, SFRP1, HOXA1, CTBS, RARRES1, MAD2L1, SEMA5A, DSCC1, PRRC2B, CRY1, ARF4, RPS6KL1, LTBP3, DAP, EIF2S1, ZNF704, DHFR, GSTA4, POSTN, INPP5E, IFITM1, MYO5A, CSF1, CC2D2A, HELLS, BLM, PMP22, MICU2, CDCA2, ZEB1, EFHD1, FCER1G, PLXDC1, OR5M8, PPP1R3D
